Paper: PMC8712770 (part 1 of 5)
Source: Rummagene, which extracts columns of genes from supplementary tables. Genes are given as human symbols even where the study used another organism, and not in the table's order.

Column: Table4.XLSX-IvP-gene_id
Caption: Click here for additional data file
Genes (2258): A4GALT, AARS1, AASS, ABAT, ABCA2, ABCC9, ABCG2, ABHD17B, ABHD2, ABRACL, ABTB1, ABTB2, ACADVL, ACAP3, ACKR3, ACOT7, ACOXL, ACTA2, ACTN3, ADAM12, ADAM33, ADAM9, ADAMTS10, ADAMTS12, ADAMTS14, ADAMTS18, ADAMTS19, ADAMTS20, ADAMTS3, ADAMTS6, ADAMTS9, ADAMTSL1, ADARB1, ADCY1, ADCY2, ADCY6, ADCYAP1R1, ADD2, ADGRA2, ADGRG1, ADGRG2, ADGRG5, ADGRL3, ADISSP, ADM2, ADRA2B, ADRA2C, ADSL, AEBP1, AEN, AFF3, AGMAT, AGPAT3, AGPAT5, AGRN, AGT, AHCY, AHDC1, AHNAK, AHR, AHRR, AIDA, AIF1, AJUBA, AK4, AK9, AKAP1, AKAP6, AKAP9, AKT3, ALDH1A3, ALDH1B1, ALDH1L2, ALDH5A1, ALDOC, ALG9, ALPG, ALPK1, ALPK2, ALPL, AMD1, AMFR, AMH, AMMECR1, AMOT, AMOTL2, AMPH, ANKRD24, ANKRD36, ANKRD36B, ANKRD36C, ANKRD44, ANKRD45, ANKRD52, ANTXR1, ANTXR2, ANXA1, ANXA2, AOX1, AP1M2, AP1S2, AP1S3, AP3B2, AP5S1, APBA1, APBB3, APELA, APLP1, APLP2, APOBEC3B, APOBEC3C, APOBEC3D, APOC1, APOLD1, APPBP2, APRT, AQP1, ARB2A, ARC, ARFGEF3, ARG2, ARHGAP10, ARHGAP21, ARHGAP22, ARHGAP23, ARHGAP24, ARHGAP29, ARHGAP4, ARHGAP45, ARHGAP8, ARHGDIB, ARHGEF17, ARHGEF19, ARHGEF3, ARHGEF35, ARHGEF5, ARID3B, ARID5B, ARL10, ARL2, ARL4C, ARL4D, ARL6IP5, ARL9, ARMCX3, ARNT2, ARPIN, ARRB2, ARRDC3, ARSB, ARSD, ART5, ARTN, ASIC1, ASNS, ASPHD2, ASS1, ASTN2, ASXL1, ASXL3, ATCAY, ATF4, ATF6B, ATIC, ATOH8, ATOSA, ATOSB, ATP10A, ATP10D, ATP1A3, ATP2A3, ATP5PD, ATP6AP1, ATP7A, ATP7B, ATP8A2, ATP9A, ATRN, ATRNL1, ATXN1, AUNIP, AXL, AZIN2, B2M, B3GALNT1, B3GALT5, B3GAT1, B3GNT2, B3GNT7, B4GALNT3, B4GAT1, BACE1, BACH2, BAG4, BAX, BBOX1, BBS2, BBS5, BCAT1, BCL2, BCL6, BCL6B, BCL7C, BCORL1, BEND3, BEND4, BHLHE40, BHLHE41, BICC1, BICDL2, BIRC7, BIVM, BLM, BMAL2, BMF, BMI1, BMP1, BMP4, BMP6, BMP7, BMPR2, BOC, BOLA2B, BOP1, BORCS7, BRIX1, BSN, BSPRY, BST2, BTBD19, BTBD9, BTF3, BUB1, C13orf42, C14orf132, C16orf54, C1GALT1, C1QBP, C1QTNF3, C1orf198, C1orf210, C1orf94, C21orf140, C22orf23, C2CD2L, C2orf66, C3orf52, C4A, C4B, C5, C5AR1, C5orf24, C6orf132, C6orf141, C6orf89, CA3, CABCOCO1, CACNA1A, CACNB3, CACNG4, CACNG7, CACNG8, CADM1, CADM2, CADM4, CALCB, CALCOCO1, CALN1, CAMK2D, CAMK2N2, CAMKV, CAP2, CAPG, CAPN2, CAPS, CARD10, CARMIL2, CARNS1, CARS1, CASP7, CAVIN2, CBLC, CBR1, CBS, CBX8, CCDC146, CCDC148, CCDC154, CCDC169, CCDC172, CCDC191, CCDC50, CCDC57, CCDC69, CCDC7, CCDC80, CCDC88B, CCDC92, CCDC92B, CCL2, CCL26, CCM2L, CCN1, CCN2, CCNB1IP1, CCNG2, CCNL2, CCT5, CD160, CD24, CD248, CD2AP, CD37, CD40, CD47, CD9, CD99, CD99L2, CDA, CDC123, CDC20, CDC25A, CDC50B, CDC6, CDC7, CDCA5, CDCA7, CDCP1, CDH1, CDH10, CDH2, CDH24, CDH3, CDH6, CDH7, CDH8, CDK18, CDK19, CDK20, CDKL5, CDKN1C, CDKN2A, CDKN2B, CDKN2C, CDON, CDT1, CDYL2, CEBPG, CEBPZ, CECR2, CELF2, CELF5, CELSR3, CENPH, CENPU, CEP112, CEP290, CER1, CERCAM, CES4A, CFAP44, CFAP52, CFAP70, CFAP95, CFH, CFHR1, CFLAR, CGAS, CHAC1, CHAF1A, CHD3, CHDH, CHEK1, CHEK2, CHGA, CHRNA7, CHST13, CHST4, CHST6, CHST7, CHST8, CIMAP1B, CIRBP, CKAP4, CKMT1A, CKMT1B, CKS1B, CLCN4, CLDN10, CLDN11, CLDN18, CLDN2, CLDN23, CLDN4, CLDN6, CLDN7, CLEC18A, CLEC18B, CLEC18C, CLHC1, CLIC4, CLIP3, CLIP4, CLMP, CLN5, CLSTN2, CLUL1, CMKLR1, CNFN, CNKSR3, CNMD, CNRIP1, CNTN3, CNTN5, CNTN6, CNTNAP1, COA7, COL11A1, COL12A1, COL14A1, COL1A2, COL2A1, COL3A1, COL4A1, COL4A2, COL4A5, COL5A2, COL7A1, COL8A1, COL8A2, COL9A1, COL9A2, COLEC12, COLQ, COMMD3, COMTD1, COPZ2, CORO2A, CPA4, CPAMD8, CPE, CPEB2, CPEB4, CPLANE1, CPNE7, CPNE8, CPNE9, CPQ, CPXM1, CRB2, CRB3, CREB3L2, CREBRF, CRIM1, CRIP2, CRIP3, CRIPTO, CRIPTO3, CRLF1, CRPPA, CRTC3, CRYAB, CRYBA4, CRYBB1, CRYBG1, CRYBG2, CRYGD, CRYM, CSAD, CSDC2, CSE1L, CSF1, CSRNP3, CST3, CST6, CTAGE15, CTAGE6, CTAGE9, CTBP2, CTH, CTIF, CTNND2, CTSC, CTSO, CTSV, CUBN, CUEDC1, CUL7, CUL9, CUZD1, CX3CL1, CXCL10, CXCL12, CXCL13, CXCL14, CXCL5, CXCL6, CXXC4, CYB5A, CYBRD1, CYCS, CYP1B1, CYP2C8, CYP2D6, CYP2S1, CYP2W1, CYP4X1, CYP7B1, CYS1, DAAM2, DAB2, DACH1, DAP, DAZAP1, DAZAP2, DAZL, DBNDD1, DBNL, DCAF12L2, DCAF13, DCBLD2, DCC, DCDC1, DCDC2, DCDC2B, DCHS1, DCLK1, DCLK2, DCN, DCTN3, DCUN1D5, DDAH2, DDHD2, DDIAS, DDIT4L, DDX18, DDX21, DDX25, DDX60L, DEFB109B, DENND1C, DENND2A, DENND3, DENND4A, DENND5B, DENND6B, DEPDC1B, DEPTOR, DESI2, DHX33, DIAPH2, DIRAS2, DIRAS3, DISP1, DIXDC1, DKC1, DKK3, DLC1, DLGAP1, DLGAP3, DLGAP5, DLL3, DMD, DMKN, DMPK, DMRTC1B, DMWD, DMXL2, DNAAF9, DNAH1, DNAI4, DNAJC1, DNALI1, DNMT3B, DOCK10, DOK5, DOK6, DPP4, DPPA4, DPY19L1, DPY19L2, DPYD, DPYSL3, DRAXIN, DRC3, DSC3, DSCC1, DTNA, DUSP1, DUSP2, DUSP23, DUSP3, DUSP5, DUSP6, DYNC2LI1, DYRK1B, DYRK4, EAF2, EBF4, ECM1, EDARADD, EDEM3, EDN1, EEF1E1, EFCAB7, EFEMP1, EFEMP2, EFHC1, EFHD1, EFNA5, EFNB1, EFNB2, EGFL7, EGFR, EGLN3, EHD1, EIF2S2, EIF4EBP1, EIF5A, EIF5AL1, ELF4, ELFN1, ELMO1, ELN, ELOVL2, EMB, EMP1, ENC1, ENHO, ENO1, ENOX1, ENPEP, ENPP1, ENPP5, ENTPD4, EPB41L3, EPB41L4B, EPCAM, EPCIP, EPHA1, EPHA10, EPHA4, EPHA5, EPHA7, EPHX3, EPM2AIP1, EPRS1, EPS8L1, ERAP2, ERBB4, ERBIN, ERCC6L, ESPN, ESRP1, ESRP2, ETF1, ETS2, ETV1, ETV4, ETV5, EVC, EVL, EXD3, EXOSC5, EXT1, EYA4, F11R, F13A1, F2RL1, FABP5, FABP7, FADS3, FAM114A1, FAM124A, FAM13C, FAM161B, FAM162B, FAM171A2, FAM174B, FAM222A, FAM228B, FAM229B, FAM241B, FAM89A, FANCD2, FANK1, FAP, FAT3, FAT4, FBL, FBLIM1, FBLL1, FBLN7, FBN1, FBN2, FBRS, FBXL17, FBXL20, FBXL7, FBXO2, FBXO4, FCHO1, FCHO2, FDXR, FERMT1, FGD6, FGF2, FGF4, FGF9, FGFR1, FGFR4, FGFRL1, FHDC1, FHIP2B, FIBIN, FIGN, FILIP1L, FJX1, FKBP1B, FKBP7, FKBP9, FLNC, FLRT2, FLT1, FLT4, FNIP2, FOLR1, FOSL2, FOXA3, FOXB1, FOXC1, FOXC2, FOXD1, FOXD3, FOXD4L4, FOXD4L5, FOXH1, FOXK1, FOXL1, FOXL2NB, FOXN3, FOXN4, FOXP1, FOXP2, FPGT, FRAT2, FRMD4A, FRMD6, FRZB, FSCN2, FSIP2, FST, FSTL1, FUT1, FUT9, FXYD5, FXYD7, FYTTD1, FZD1, FZD7, G3BP1, GABPB2, GABRQ, GADD45B, GAL, GAL3ST1, GALC, GALNT10, GALNT14, GALNT15, GALNT3, GALNT5, GALNT6, GARIN1A, GARIN1B, GARS1, GART, GAS1, GAS7, GASK1A, GASK1B, GBF1, GCNT1, GCNT2, GDF10, GDF11, GDF15, GDF3, GDF6, GDF7, GFOD1, GFPT2, GFRA1, GFRA2, GGCT, GGT1, GINS1, GJA8, GLB1L, GLB1L3, GLCE, GLDC, GLI1, GLI3, GLIS1, GLIS3, GLP1R, GLRB, GMPR, GNAO1, GNL3, GNPNAT1, GNPTAB, GNS, GOLGA8A, GOLGA8B, GOLGA8J, GOLGA8N, GOLGA8O, GOLGA8Q, GOLGA8R, GOLGA8T, GOLT1A, GPA33, GPC1, GPC3, GPC4, GPCPD1, GPM6A, GPM6B, GPR135, GPR137B, GPR160, GPR161, GPR176, GPR19, GPR3, GPR85, GPRASP1, GPRC5B, GPRIN1, GPSM1, GPT, GPT2, GPX7, GRB7, GREM1, GRHL2, GRIA1, GRID2, GRK3, GRK4, GRK5, GRM4, GRPEL2, GRPR, GRTP1, GSTA4, GSTM1, GSTM2, GSTM3, GTF2IRD2, GTF2IRD2B, GUCY1A1, GUCY1B1, GZMA, H1-1, H2AC16, H2BC14, H2BC3, H4C16, H4C9, H6PD, HAPLN3, HAS2, HAS3, HAUS6, HBEGF, HCFC2, HCN1, HDAC6, HEG1, HELLS, HERC5, HERC6, HES1, HES3, HES4, HESX1, HEY2, HFE, HGSNAT, HHAT, HHLA1, HIPK3, HK1, HK2, HLA-A, HLA-C, HLA-DOA, HLA-DRB1, HLA-G, HMBS, HMGA1, HMGB3, HMMR, HMOX1, HOOK1, HOXB3, HPDL, HPN, HRH2, HRH3, HS3ST1, HSD11B2, HSD17B14, HSD17B2, HSD17B4, HSD17B6, HSPA2, HSPA9, HSPD1, HSPE1, HTATIP2, HTR1D, HTR3A, HTR7, HTRA1, IARS1, ICA1, ICAM1, ID4, IDH1, IDO1, IDS, IDUA, IFI44, IFI44L, IFI6, IFIT5, IFITM10, IFNAR1, IFNLR1, IFT140, IFT88, IGDCC4, IGF2, IGFBP4, IGFBP5, IGFBP7, IGLON5, IGSF21, IGSF8, IKZF2, IKZF4, IL10RB, IL11RA, IL13RA1, IL27RA, IL32, IL34, IL4R, IL6ST, ILDR2, IMPA2, INA, ING4, INHBE, INPP4B, IQCE, IQCN, IQGAP2, IQSEC2, IRF6, IRX2, ISYNA1, ITFG1, ITGA6, ITGAV, ITGB3, ITGB5, ITGB8, ITLN2, ITPK1, ITPKB, ITPR2, ITPR3, ITPRID2, ITPRIPL2, JADE1, JADE2, JAKMIP1, JARID2, JHY, JPH1, JPH2, JPH3, JPH4, KALRN, KANK4, KAT2B, KAT7, KATNAL1, KAZALD1, KAZN, KCNB2, KCND2, KCNG1, KCNG3, KCNIP4, KCNJ11, KCNJ13, KCNJ4, KCNK12, KCNK5, KCNK6, KCNN1, KCNN2, KCNQ2, KCNQ5, KCNS3, KCTD12, KCTD14, KDF1, KDM6B, KDR, KHK, KIAA0040, KIAA1217, KIF17, KIF21B, KIF26B, KIF5A, KIFAP3, KIFC3, KIRREL1, KIRREL2, KIT, KLF5, KLHDC1, KLHDC8B, KLHL30, KLHL5, KLKB1, KLRG2, KMO, KNOP1, KRT19, KRT7, KRTCAP3, L1TD1, LAD1, LAMA1, LAMA4, LAMA5, LAMB1, LAMB2, LAMP2, LAMP3, LAMP5, LAPTM4B, LARGE2, LARP7, LARS1, LCK, LCNL1, LCOR, LEF1, LEFTY1, LEFTY2, LEMD1, LENG8, LGALS3BP, LHFPL4, LHX1, LIM2, LIME1, LIMS2, LIN28A, LIN28B, LINGO1, LIX1L, LLGL2, LMO3, LMOD1, LMTK3, LNPEP, LNPK, LOC102723451, LOC102724560, LOC102724652, LOC124902694, LONP2, LOX, LOXL1, LOXL2, LPAR3, LPCAT1, LPIN1, LPIN2, LRAT, LRATD2, LRIG3, LRP10, LRP12, LRP2, LRP8, LRRC2, LRRC23, LRRC27, LRRC32, LRRC57, LRRIQ1, LRRN3, LSAMP, LSM12, LSR, LTBP2, LTBP3, LUM, LURAP1L, LY6E, LY6H, LYAR, LYPD1, LYPLA1, LYST, LZTR1, MACC1, MAD2L2, MAEL, MAF, MAFB, MAGED1, MAGEH1, MAGI3, MAK16, MAL2, MAMDC2, MAML2, MAMLD1, MAN1A1, MAN1A2, MAN2A2, MAN2B2, MAN2C1, MAP1A, MAP1LC3A, MAP2, MAP3K20, MAP3K21, MAP3K5, MAP6, MAP7, MAPK10, MAPK11, MAPK15, MAPK8IP2, MAPK8IP3, MAPKBP1, MAPRE3, MARCHF4, MARS1, MARS2, MARVELD2, MAST4, MATCAP1, MATCAP2, MATK, MATN2, MBNL1, MBNL2, MCM3, MCM4, MCM5, MDFIC, MDGA1, MDH1, MDN1, ME3, MEDAG, MEGF6, MEGF9, MEIS2, MET, METAP1, METRNL, METTL24, METTL8, MFAP3L, MFAP5, MFGE8, MFHAS1, MFSD2A, MFSD2B, MGLL, MGST1, MICALL2, MICB, MID1, MID1IP1, MIDEAS, MIS18A, MITF, MIXL1, MKX, MLANA, MLLT1, MLLT6, MMP17, MMP25, MMP9, MMRN1, MN1, MOB3A, MOCOS, MOK, MRAP2, MRAS, MRC2, MREG, MRM1, MRPL11, MRPS12, MRPS34, MSC, MSH2, MSI1, MSRB3, MST1, MSX1, MSX2, MT1G, MT1X, MTCL1, MTFP1, MTHFD1, MTHFD1L, MTHFD2, MTR, MTSS2, MUC3A, MVB12B, MXD3, MXD4, MXRA7, MXRA8, MYBL2, MYCL, MYL4, MYMX, MYO10, MYO15B, MYO1E, MYOF, MYOZ1, MYOZ3, MYRF, MZF1, N4BP3, NAA50, NAALAD2, NAALADL2, NACC1, NALF2, NANOG, NANOGP8, NANS, NAP1L5, NARS1, NAV2, NBPF10, NBPF12, NBPF14, NBPF15, NBPF19, NBPF20, NBPF26, NBPF8, NBPF9, NCALD, NCAM1, NCAM2, NCAPG2, NCKAP5, NCOA6, NDN, NECAB2, NECTIN1, NEDD9, NEGR1, NEK11, NEK6, NEK7, NELL1, NELL2, NEO1, NETO1, NETO2, NFATC2, NFATC4, NFE2L3, NFIC, NFKB1, NFKBIB, NID1, NIN, NIPAL2, NIPSNAP3B, NKAIN1, NKD1, NKX1-2, NKX3-2, NLGN1, NLGN4X, NLN, NLRP1, NME5, NMRK2, NNT, NOCT, NODAL, NOG, NOL4L, NOLC1, NOP56, NOP58, NOS1, NOTCH2, NOTCH2NLA, NOVA1, NOVA2, NOXA1, NPAS3, NPM1, NPM3, NPR3, NPY1R, NPY2R, NQO2, NR1H4, NR3C1, NR4A1, NR5A2, NR6A1, NRBP2, NRIP1, NRIP3, NRK, NRXN3, NTN3, NTRK2, NTS, NUDT15, NUP205, NUP35, NXPH4, NYNRIN, OAF, OAT, OBSCN, OCA2, OCLN, ODF2, OGFRL1, OLFM1, OLFM2, OLFM3, OLFML3, OPCML, OPRD1, OPTN, ORC1, ORC2, OSBPL10, OSBPL7, OTX1, OVOL2, P2RY1, P3H2, P4HTM, PA2G4, PACS1, PACSIN1, PADI2, PAG1, PAICS, PAIP2B, PAK1, PAK1IP1, PALD1, PALLD, PALM, PALM3, PALMD, PAQR5, PARD3B, PARD6A, PARP12, PARVA, PBXIP1, PCDH1, PCDH10, PCDH11X, PCDH15, PCDH17, PCDH19, PCDH7, PCDH8, PCDH9, PCDHB10, PCDHB13, PCDHB14, PCDHB15, PCDHB16, PCDHB2, PCDHB5, PCDHB6, PCDHB9, PCDHGB4, PCDHGC3, PCED1A, PCGF5, PCK2, PCNX2, PCOLCE2, PCSK1N, PCSK9, PDCD1LG2, PDCD2L, PDCD4, PDE10A, PDE1C, PDE4B, PDE4D, PDE4DIP, PDE6B, PDE7B, PDGFC, PDGFD, PDGFRA, PDGFRB, PDGFRL, PDK1, PDK2, PDLIM5, PDLIM7, PEAR1, PELI1, PFAS, PFN1, PFN4, PGAM1, PGAM4, PGAM5, PGM5, PHB1, PHC1, PHC2, PHF2, PHF20L1, PHF21B, PHF5A, PHGDH, PHYKPL, PI4KA, PID1, PIF1, PIGQ, PIK3AP1, PIK3R1, PIK3R3, PIM1, PIM2, PIPOX, PITPNC1, PITPNM1, PKD1, PKLR, PKNOX2, PLA2G7, PLAAT3, PLAAT4, PLAAT5, PLAGL1, PLAT, PLCB3, PLCE1, PLCL1, PLCL2, PLCXD1, PLD1, PLD3, PLEKHA2, PLEKHA6, PLEKHF1, PLEKHG1, PLEKHG2, PLEKHG4B, PLGLB1, PLGLB2, PLP1, PLPP2, PLS1, PLS3, PLXDC2, PLXNA3, PLXNB2, PLXNC1, PM20D2, PMAIP1, PMP22, PNP, PNPLA5, PODXL, POLR1B, POLR3G, POLR3K, PON2, POP7, POU3F1, POU5F1, POU5F1B, POU6F2, PPAT, PPDPF, PPM1J, PPM1N, PPP1R14A, PPP1R14B, PPP1R16B, PPP1R17, PPP1R3B, PPP1R3E, PPP1R9B, PPP2R2C, PPP3CC, PPRC1, PPT1, PRAF2, PRDM11, PRDM14, PRDM16, PRDM4, PRDM8, PRDX1, PRELID1, PRIM1, PRIM2, PRIMA1, PRKAR1B, PRKCE, PRKCQ, PRKD1, PRKX, PRMT2, PROS1, PROX1, PRR15, PRRG2, PRRT2, PRSS12, PRSS16, PRSS23, PRSS35, PRSS8, PRUNE2, PRX, PSAT1, PSMB8, PSPH, PTBP3, PTGDS, PTGER4, PTGFRN, PTGR3, PTHLH, PTN, PTPN21, PTPN5, PTPN6, PTPRD, PTPRM, PTPRZ1, PTX3, PUS1, PUS7, PWWP3B, PXDC1, PXDN, PYCARD, PYCR1, PYGL, PYGO1, PYROXD2, QPCT, RAB11FIP4, RAB17, RAB19, RAB20, RAB25, RAB30, RAB36, RAB39A, RAB3B, RAB40B, RAB42, RAB6B, RAB9B, RABGAP1L, RABL2A, RABL2B, RAC3, RAI1, RALGDS, RAN, RANBP1, RAP1GAP2, RAP2A, RAPGEF3, RAPGEF5, RARG, RASA4, RASA4B, RASAL1, RASGEF1A, RASGRP2, RASIP1, RASL12, RASSF3, RASSF9, RBBP8, RBFOX1, RBM20, RBM24, RBM5, RBMS1, RBMS3, RBP7, RBPMS2, RCAN1, RCC1, RCC2, RDH10, RELN, RESF1, RET, REV3L, RFWD3, RFX3, RGL1, RGMA, RGS10, RGS12, RGS16, RGS4, RGS5, RHBDF2, RHBDL3, RHEBL1, RHOBTB1, RHOBTB3, RHOJ, RHOV, RILPL1, RIMS2, RIMS3, RIMS4, RIN2, RIN3, RIPK4, RIPOR1, RIPOR2, RLN2, RMI2, RND1, RND2, RND3, RNF103, RNF125, RNF150, RNF168, RNF180, RNF212, RNF217, RNF224, RNFT1, ROBO2, ROR1, RPA3, RPF2, RPL22L1, RPL39L, RPP25, RPS6KA1, RPS6KL1, RPSA, RRAS2, RRM2B, RRS1, RSL24D1, RSPH3, RSPO3, RSPO4, RTL5, RTL8B, RTL8C, RTN4RL1, RTN4RL2, RUFY3, RUNX1T1, RUSC2, RUVBL1, RXRB, RYR1, S100B, S1PR1, SACK1F, SACK1G, SACK1H, SALL2, SALL3, SALL4, SAMD11, SAMD15, SAMD4A, SAMD5, SAMD9, SAMHD1, SAMTOR, SARM1, SARS1, SAXO4, SBK2, SCAMP5, SCARB2, SCARF2, SCD5, SCG3, SCGB3A2, SCML1, SCN4B, SCNN1A, SCUBE3, SDC2, SDK1, SDK2, SDSL, SEC14L6, SEC31B, SEL1L, SEL1L3, SELENOV, SELENOW, SEMA3A, SEMA3B, SEMA3C, SEMA3D, SEMA3E, SEMA4D, SEMA5A, SEMA6A, SEMA6B, SEMG1, SENP7, SEPHS1, SEPHS2, SEPTIN5, SERINC1, SERINC5, SERPINB6, SERPINE2, SERTAD2, SESN2, SESN3, SET, SETD7, SETSIP, SFN, SFRP1, SFXN3, SGCD, SGIP1, SGMS2, SH2B3, SH2D3A, SH2D5, SH3GL3, SH3RF3, SH3TC2, SHANK2, SHC2, SHISAL2B, SHMT2, SHOC1, SHROOM3, SHROOM4, SIAE, SIGIRR, SINHCAF, SIPA1L2, SIRT1, SIRT2, SIT1, SIX1, SKA3, SKAP2, SKIDA1, SKIL, SLC15A3, SLC16A1, SLC16A14, SLC16A3, SLC17A9, SLC19A3, SLC1A3, SLC1A5, SLC1A6, SLC22A17, SLC22A3, SLC22A5, SLC23A2, SLC25A19, SLC25A21, SLC25A27, SLC25A5, SLC27A2, SLC29A4, SLC2A14, SLC2A3, SLC30A4, SLC34A2, SLC34A3, SLC35D1, SLC35F2, SLC38A1, SLC38A5, SLC39A14, SLC40A1, SLC43A1, SLC44A1, SLC44A5, SLC46A3, SLC48A1, SLC4A4, SLC5A3, SLC68A1, SLC6A16, SLC6A6, SLC7A1, SLC7A11, SLC7A3, SLC7A5, SLC7A6, SLC8A1, SLC8A2, SLCO4A1, SLCO4C1, SLCO5A1, SLFN5, SLIRP, SLIT2, SLIT3, SLITRK5, SMAD3, SMAD6, SMAD9, SMAP2, SMARCA2, SMARCC2, SMARCD3, SMCO3, SMPD1, SMPDL3A, SMPDL3B, SMS, SMYD2, SNAI1, SNAI2, SNAP25, SNAP91, SNCA, SNRPB, SNRPD1, SNRPN, SNTG2, SOBP, SOCS1, SOCS2, SORBS2, SORL1, SOS2, SOSTDC1, SOX13, SOX2, SOX21, SOX5, SOX6, SOX9, SPACA6, SPACA9, SPARC, SPARCL1, SPEF2, SPINT1, SPMIP5, SPON2, SPRY1, SPRY4, SPTSSB, SPX, SRD5A1, SRGAP3, SRPX2, SRRM3, SS18L2, SSBP2, SSBP4, SSC4D, SSC5D, SSPN, SSTR2, ST14, ST3GAL3, ST6GAL1, ST8SIA2, STC1, STC2, STEAP1B, STEAP2, STEAP3, STING1, STK26, STOM, STON1, STS, SUFU, SULF1, SULT1C4, SUN2, SUSD3, SUSD6, SYN3, SYNDIG1, SYNE1, SYNE3, SYNE4, SYNGR3, SYNJ1, SYNM, SYNPO2, SYT11, SYT3, SYT6, SYTL4, SZT2, TAC1, TAC3, TACC1, TAF4B, TAFA4, TALDO1, TANC1, TAP1, TAP2, TARS1, TAS2R10, TBC1D10C, TBC1D12, TBC1D19, TBC1D3D, TBC1D3E, TBC1D3G, TBC1D3I, TBC1D3K, TBC1D4, TBC1D9, TC2N, TCAF1, TCAF2, TCEA1, TCEA3, TCEAL2, TCF15, TCOF1, TCP11L2, TCTN1, TEAD4, TEKT2, TENM2, TENM4, TENT5B, TERF1, TERF2IP, TERT, TESC, TESMIN, TET1, TET2, TEX15, TFAP2C, TFPI2, TFRC, TGFB1I1, TGFB2, TGFBR3, TGM2, THBD, THBS3, THBS4, THEM5, THEMIS2, THSD7A, THY1, TIMCC, TIMM10, TIMP2, TIMP4, TJP2, TJP3, TK2, TLCD1, TLCD2, TLCD3B, TLE3, TLE4, TLL1, TLL2, TMCC3, TMEFF2, TMEM117, TMEM121B, TMEM125, TMEM132A, TMEM151B, TMEM158, TMEM175, TMEM178A, TMEM231, TMEM232, TMEM238, TMEM255A, TMEM263, TMEM52, TMEM59L, TMEM74, TMEM88, TMEM8B, TMEM92, TMEM94, TMPRSS11D, TMPRSS2, TMSB15B, TMSB15C, TMT1A, TMTC2, TMX1, TMX4, TNFAIP1, TNFAIP6, TNFRSF10A, TNFRSF11A, TNFRSF19, TNFRSF21, TNFRSF8, TNFRSF9, TNFSF11, TNN, TNNC2, TNNI1, TNNI3, TNNT1, TNRC18, TNS1, TNS3, TOM1L2, TOMM40, TP53INP1, TP53INP2, TPBG, TPD52, TPD52L1, TPPP3, TPST2, TRAM1L1, TRANK1, TRIAP1, TRIM14, TRIM17, TRIM22, TRIM24, TRIM44, TRIM65, TRIM67, TRIM71, TRIM73, TRIM74, TRIM8, TRIML2, TRMT9B, TRPM3, TRPS1, TSHZ1, TSHZ2, TSLP, TSPAN3, TSPAN33, TSPAN9, TSPOAP1, TSPYL4, TSR1, TSTD1, TTC14, TTC28, TTC3, TTC9, TTLL11, TTLL12, TTLL3, TUBA4A, TUBGCP6, TUNAR, TXLNG, TXN, TXNIP, TYK2, UBA7, UBASH3B, UBE2E3, UBXN11, UCHL1, UCN2, UGP2, UGT3A2, UGT8, ULK2, UNC13A, UNC5B, UNC5C, UNG, UQCRH, URB2, USO1, USP20, USP28, USP30, USP44, UTF1, UTP18, VAMP2, VAMP5, VAMP8, VASH1, VASH2, VASN, VASP, VCAN, VGF, VGLL4, VIM, VMAC, VPS28, VRTN, VSIG10, VSNL1, VSTM4, VTN, VWA2, VWCE, VWDE, WARS1, WDHD1, WDR12, WDR13, WDR31, WDR43, WDR90, WFDC2, WIF1, WIPF3, WLS, WNT11, WNT2B, WNT5A, WSB1, WSCD1, WSCD2, XKR7, XPOT, XRCC2, YAF2, YARS1, YBX2, YBX3, YWHAH, ZBTB20, ZBTB24, ZBTB3, ZBTB38, ZBTB41, ZBTB47, ZC3HAV1, ZC3HAV1L, ZDHHC1, ZDHHC22, ZDHHC23, ZFHX3, ZFHX4, ZFP42, ZFPM2, ZHX1, ZIC1, ZIC4, ZKSCAN1, ZMAT1, ZNF101, ZNF114, ZNF121, ZNF165, ZNF185, ZNF25, ZNF281, ZNF296, ZNF398, ZNF436, ZNF467, ZNF471, ZNF483, ZNF521, ZNF525, ZNF536, ZNF584, ZNF587B, ZNF589, ZNF593OS, ZNF608, ZNF641, ZNF649, ZNF70, ZNF703, ZNF704, ZNF711, ZNF724, ZNF732, ZNF761, ZNF770, ZNF800, ZNF804A, ZNF813, ZNF850, ZNF860, ZNF862, ZNF90, ZNF93, ZSCAN10, ZSWIM6, ZSWIM8, ZWILCH
